Paper: PMC12480577 (part 1 of 7)
Gene lists read by software from the paper's tables and supplementary files (Rummagene). Names were converted to human gene symbols, whatever the organism studied; row order is not kept.

Column: 41598_2025_18678_MOESM6_ESM.xlsx-Main-2A-Unnamed_2
Genes (1192): FLI1, ARHGAP31, ALS2CL, SIK1, TIAM2, TNXB, VCP, RHBDF2, RGPD2, RPL18A, CCRL2, REC8, RPL24, TJP2, TSPAN33, DIP2B, MYO1E, TRRAP, RPL38, ZSCAN12, IL3RA, ARHGEF15, LIG1, RPL36, POLR1H, RAPGEF4, OSBP2, EEF1A1, NFATC2, PARP14, TM6SF1, MAMDC2, COL5A2, BMS1, LRP1, ENTPD1, PLD1, NOTCH1, IL18BP, KCNJ2, RPS8, ZFY, RANBP2, PTGFRN, COL21A1, RPS23, SEMA3F, SPTBN2, UBE2D4, ARHGEF37, ZFPM2, HIGD2A, TAL1, TOP2B, FAM78A, RAMP1, PREX1, ZSWIM8, XRN1, ENTREP1, FGF16, TMEM233, BRCA1, RNF213, GCN1, EFS, ZNF638, SNRK, MYCBP2, POLRMT, GIMAP8, PCDHGB5, TMEM178A, C2orf69, PRRG2, MCM3AP, LYPD6B, ARFGEF3, CARD10, ZNF277, ZNF138, RPS18, TSTD1, CLMB, PDE8B, LONRF3, KMT2A, TSPAN18, PRKDC, DOCK9, RGPD4, PIERCE1, LUZP1, OSBPL10, CHRNA1, HOXC10, ADAMTS9, RPL6, SOX7, ARAP3, LRP4, DOCK6, CDH5, CDK12, VAV3, NEDD4L, ADAMTS4, CCN3, FBXO34, GIMAP7, PIK3C2B, COL1A2, CACNG8, LYN, CSPG4, RPL27A, C21orf91, RALGAPA1, ACTN4, TNC, COPS9, ACTN1, RPL28, RPL32, NFIB, PCDHB7, FLNB, ACE, RNF19A, KCNJ5, RPL36A, TJP1, SPAAR, SPTAN1, SH3BP5, BRI3, PIK3CG, EDN1, C1orf226, CTR9, MT1M, FRYL, EML6, FBN1, RPL11, IFT172, RHOJ, MCTP1, MYO9A, RPS27A, CCNB1IP1, HECW2, CCDC191, EFNA1, CCIN, STAC, GCA, TMA7, PCDHGB6, BOLA3, FLT1, ARL11, RASSF2, CDC14A, RPLP2, KISS1, EIF1AY, PIK3R4, DNAJC13, GPRASP1, TOPORS, NFE2L3, LRMDA, FZD8, RPS4Y1, HTRA3, IGF2R, MT-ATP6, MPZL3, CHD1, MCF2L, RPL12, KRT18, NOS3, RELT, PCSK5, SNCA, NID2, FOLH1, PEAR1, RPS13, CAPN11, CHD8, SYT1, NR4A2, KIF19, PDE10A, SERINC2, BCAM, AHNAK, CHD4, INO80, SMC1A, PCDH12, MYPOP, MYZAP, ELAPOR2, EFNB1, SETBP1, GTF3A, ESAM, BMX, SYT17, GCNT2, SZT2, LAMA5, RPS10, TBC1D32, APP, MPZL2, ADGRG1, SPATA17, GOLGB1, LAPTM5, RPL31, PHRF1, TDRD7, PCDHGB2, TMC8, MT-CYB, VWF, FIGNL2, TNFRSF10C, FLT4, GTF3C1, IFI27, POLR1A, TANC1, CAP2, FOXM1, HYOU1, PCDHB16, USP9Y, RPL30, PLCG2, CORO7, ADAP1, CFH, MMP15, NDP, LTBP1, EMCN, UTP20, CLDN14, RPS6KA1, WDR7, GRAP, MT-CO1, MACF1, RPS4X, CTSS, INTS6L, TMC6, CGNL1, NXPH3, TAF1, MARCKSL1, ANKRD11, RNF180, SERPINB9, VASH1, GON4L, SMARCA2, SUPT6H, ITPR1, KIF20B, RALGAPA2, RPL35A, LAMA3, PGF, CEP250, FAT4, PLA2G4C, RPL37, CHST1, LOXL2, TACSTD2, FAT1, FOXO1, CSF2RB, PLXNA2, BPTF, ATR, APOLD1, KPRP, ADGRL4, PCDHGA7, PMCH, DHX9, PRR5L, MAST4, SEL1L3, PCDHGC5, PLAU, USP9X, ARHGDIB, COBLL1, DEPP1, ECSCR, BCAR1, UBR5, KCNN3, FOCAD, PDK4, BMP2, KDM5A, LSR, FTH1, PTRHD1, CLSTN3, DLL4, RPS12, RPL39, GIMAP4, ARHGEF17, RGS7BP, PNP, RPL13, IL32, REEP2, CBX2, MCAM, USHBP1, TENM3, TAF13, MYRIP, LAMB2, DDX10, GRAPL, LIMCH1, BMP6, LIMK2, C6orf52, ANKHD1-EIF4EBP3, ASPM, GCSH, CD93, ZNFX1, GIMAP1, GALNT18, COL3A1, HECTD4, P2RY1, FGF12, SYNE1, RNASE1, ST3GAL6, RPS27, PFAS, LXN, SMC2, MT1A, RPS21, GMFG, MYO5C, RPS17, ARRB1, EIF4EBP2, THSD7A, PPL, TP53BP2, SMAD1, GPR146, IDS, PALD1, SLC25A23, NTAQ1, TUBGCP6, ARHGAP25, RPLP0, PCM1, SAMD9L, KDM5D, TRANK1, ERC2, RASGRP2, KNTC1, ZNF366, NME2, LYPD3, OST4, POP1, ARHGAP27, MYEF2, PHIP, CHD9, RNF144B, C2CD4B, NOTCH2, COPA, RIF1, COL4A2, MYOF, POLR2B, RPS25, RPS28, SEMA6B, ADGRF5, ZNF358, TM4SF1, GATA3, ZFP92, CLEC14A, ARPC1A, RAD50, GCHFR, RPL17, TM4SF18, SON, HOPX, TTLL4, ARHGAP4, MT-ND3, RPL10, RAPGEF5, DAAM1, ACAD10, NME4, UQCRQ, RPS7, PDGFB, PXDN, PCDHB15, FAM43A, TAOK2, LAMA2, RGS10, NEDD4, SCIN, PPARGC1B, ST6GALNAC3, ASCC3, FERMT3, RPS19, MECOM, ADAM19, HLTF, SVIL, ADGRG6, MAGI1, PAN2, DNAH11, MIS18BP1, FRY, LAMC1, PRAG1, MT-ATP8, CREG2, ATM, IGFBP7, MMRN2, CRACDL, C8orf88, MANSC1, BBLN, PDE4B, JUP, ASH1L, MT2A, GPR4, HEATR5B, ABCA4, KIF13B, AHNAK2, SP6, NOX4, HERC2, KIAA1671, EIF2B2, PANX2, DDIT4L, CENPF, MED12, NRG3, PDCD11, CACNG6, MDH1B, MGST2, FAM174B, VWA5A, CNTNAP3, SHBG, CABP4, EXOC3L1, SCARF1, HMCN1, FRAS1, DENND4C, SULF2, VAMP8, GIGYF2, PLA2R1, ZNF608, HCN2, ZNF267, UTRN, ASRGL1, ZNF385A, RAMP2, NEMF, SEPTIN1, AQR, TNFRSF4, CEP350, STAB1, NPR1, RPL10A, RPS3A, MYO18A, HDAC6, CLU, FAM81A, LMO2, MTR, CLDN5, YBX1, NOTCH4, GIPC3, JPH1, EDNRB, ABLIM1, RRBP1, POLN, TMEM258, LOC102724428, UBR3, SOX18, TIE1, MATN2, KAT6B, NTAN1, PLLP, TMEM156, LRRC32, TNS1, PCDHGA11, HS6ST2, ITM2A, SLAIN1, KANK3, AKAP13, CAMK2N1, NBEAL2, KDR, HHIP, TPT1, PODXL, ROBO4, MORC2, SPOCK3, MERTK, KIAA0586, DAPK1, SIRPB2, UQCRH, PRDM10, COL5A1, UBR4, CHN2, ITPR2, AHCTF1, MPP4, DYNC2H1, SOX17, NUP107, CCNG1, POPDC3, CXADR, EVL, NRGN, NIPBL, SORBS2, SETX, C3orf70, RPGRIP1L, BOD1L1, RPSA2, RASAL2, TPD52, SLC25A6, MYH16, F2RL1, NCOR2, CENPC, LRRK2, HECTD1, CRISPLD1, PTCHD4, PHLDB2, CFAP299, VCF2, SPTB, ADM5, RGPD8, STC1, SUPT16H, JMJD1C, RICTOR, PABPC3, THBD, PPP1R13L, ZZEF1, GPRC5B, TFF3, ZFAND1, MDN1, SH3TC1, RPL27, LY75, SEC31B, PLEKHA6, TPR, OGA, CD34, ATG9B, POLE, PPDPF, INPP5D, ZFC3H1, SHE, COL4A5, MRPS24, CNTNAP3B, WDFY3, CTNNB1, ARHGEF10, CTNND1, DST, CASKIN2, ST6GAL1, MT-CO2, ADCY4, FLNA, MYCT1, MYH9, ABI3, TUT7, CYRIA, EPOR, TBC1D8B, PALM, DHX57, TMEM51, CRYBG1, DBN1, HELZ2, FUT1, GSN, PHF8, RASAL3, DIPK1B, SAMSN1, PRKAR2B, ZNF445, NLGN4Y, SSH2, NEDD9, GPRIN3, RPL35, COL1A1, TFEC, SPEN, PIK3AP1, SOX4, PHF3, LARS1, PKIA, DIP2A, LSM2, MT-ND4, FZD4, MOV10, BCL2L11, ENPP2, ENPEP, WSB2, ATP5F1E, PLEKHG1, PLEKHG5, NBEAL1, PRR29, MGAT4A, ZNF667, PBXIP1, ERCC6, TNFSF10, VPS13C, HLX, ACSS1, CRACD, VSIG1, PLVAP, DORIP1, HS3ST1, HSPG2, LYL1, PDE3A, NUP188, SHPRH, PRUNE2, RGS5, CLCN5, HOXD1, MGA, MST1R, MT-CO3, ARVCF, CFHR1, GALNT5, UQCR11, PCDH10, DOCK10, RPS6KA5, C15orf61, PLCB1, CUL9, CEP192, TEK, APC, FBN2, PECAM1, GBP2, CNOT12, RPLP1, HSPA12B, COL14A1, USP37, BLTP1, FXYD1, EPHX4, CNTRL, PTPN13, EPHB1, TNRC18, NUP153, POLR2A, SHROOM4, PTPRB, CXCR4, PLK2, MTUS1, ERCC5, CSGALNACT1, NOSTRIN, F2RL3, KRTAP2-3, PDLIM3, POLR2J, SETD2, DYNC1H1, PLS3, RPL23, FN1, S1PR1, NCAPD3, GEMIN5, MCM3, CARD8, JAK1, SLC46A3, PCDHGA9, FAM124B, KIAA0040, CD200, PKN3, DOCK7, ITGA6, CFI, NFRKB, HIF1A, ABCG1, DDX3Y, HERC1, SHC2, SMC3, HSPA4L, PRKCH, AFAP1L1, WSCD1, RPL8, SMIM20, PCDH1, STRIP2, TDRD10, SHROOM2, ELMO1, PNMA2, WDR44, CEP162, UBA52, ZFP36, NUP205, SULT1C4, THRAP3, SMOC1, RGMA, TEP1, TMCC3, RPS3, ANGPT2, FGD5, SLC27A3, PLAAT4, PRXL2A, PLEC, LRRC4, ATG2B, SLC25A51, C12orf75, SORL1, DDX60L, NPHP3, TGM2, RACK1, TLL1, MINK1, PCDHGB7, PKP2, RPS24, NES, TSR1, MT-ND5, FAM124A, ST8SIA4, FRMD4B, ATP7B, AHDC1, FNDC10, SPG11, CD109, COL5A3, AFDN, GIMAP6, SMARCA1, EDIL3, PDE2A, PCDHGA10, COL16A1, SPTBN1, CENPE, CLTC, ADAMTSL1, RGL1, RGS12, TESMIN, LRRC75B, HEY1, PCDHGA1, NECAB1, STMP1, MYO1B, PRPF8, ZDHHC13, ZBED11, PARP6, LRATD2, TP53BP1, CCNI, MDC1, SLC45A3, CMC4, TAF1L, STK32B, NUP214, DOCK2, CKAP5, HYAL2, ABCA3, COL4A1, MON2, RPS14, N4BP3, GPAT3, MYO7A, STXBP2, ICAM2, MT-ND1, RNF212, ITGA10, ATAD2, NBEA, PXMP2, GLIS2, MYH10, TTC21A, ZNF318, RNF144A, RPS20, SPTA1, VPS13D, TOP2A, ELK1, CETP, FLNC, APAF1, DMTN, MICAL3, MAGI3, MEX3B, MYOM3, SORBS1, CPLANE1, RGPD3, PPP1R13B, MLH3, LMO7, KIDINS220, RPS6KL1, C15orf62, RPS15A, RPL37A, NLRP1, TMEM220, IL1A, VPS13A, CDH2, SLC7A7, TBC1D4, PPARG, SKAP1, EPHA2, MYO5B, KLF2, CD79A, ATP23, CADM1, LRRC70, CLCF1, CHD6, TIPE1, TCN2, ZC3H13, SCN9A, GPR143, ATP5MC2, EFEMP1, HEPHL1, RASGRP3, DOCK11, KLHL4, EXOC6, SRCAP, TRO, BTAF1, ARHGEF7, SLC46A1, CLTCL1, CNTNAP1, SEC14L1, RPS29, UGGT2, MYO5A, MSR1, MRPS33, DENND3, POLR1D, N4BP2, RASIP1, MYO9B, SNCG, ICA1, UBR2, C11orf96, CCM2L, SCAF11, JAG2, NEK1, RNF125, TAMALIN, CARMIL1, FANCM, HID1, TSPAN15, NUP98, BIRC6, SLC12A2, CASP10, C1orf115, FNDC1, MT1E, CHD7, PCDHGA4, SGO2, DOK3, VEGFB, PCDHB14, NRROS, STARD8, POLR3A, PPP1R9A, DCHS1, ZNF581, WRN, BCL6B, C20orf204, JAG1, ITGA2, GFM1, RPS11, ANXA3, YTHDC1, YLPM1, HCLS1, USP24, DMXL2, IQGAP3, PPM1H, VCAN, SAMD5, GNG10, COL6A3, C1QL1, CRTAC1, WFS1, RPL18, SVEP1, DOCK8, UNC5A, CCL26, RPS5, PABPC4, MXRA5, PALMD, ITGA3, ALPK3, ETS2, LYVE1, CD302, CALCRL, RPL29, PRRC2C, NRP2, WDR19, LRBA, FTCDNL1, DIPK2B, PREX2, CDK13, RHOF, SH2D3C, CPA3, CSTA, TSPAN12, MYO6, GPATCH8, DCAF1, RPL19, UTY, CCDC88C, LHX6, RPL17-C18orf32, GBP4, F11R, XIRP2, RPL23A, IQGAP1, WDR35, COL18A1, SLC26A1, RPL14, NKTR, MT-ND2, MT-ND4L, TLN1, FBXL13, ADAMTS7, COL12A1, SCN3B, HHEX, SHANK3, UBE2Q2, TOMM7, SPNS2, IGF2, CYTL1, MYO10, TASOR, RPL26, ACKR3, CTDNEP1, CRACR2B, RPL41, GSDMC, RPL22L1, DRC11, DOCK4, SNRNP200, MT-ND6, TAFA5, ITPKB, LAMA4, PABPC1, HEATR1, CARD6, SIPA1L2, DDX60, TMEM256, ATRX, CEP131, REV3L, SLIT2, ARHGEF28, CEP290, TRIO, VPS13B, MTOR, ASGR1, TUBB1, MFNG, HUWE1, DYSF, CYYR1, TINAGL1, MDFI, TENM2, PKD1L1, PPP1R16B, BEND6, A2M, NRARP, SFI1, NOVA2, KLHL6, HES2, RPL34, PIM3, CAD, RNF122, LLGL2, L3MBTL3, ATAD2B, RP1L1, MMRN1, PCDH17, RAPGEF2, ALDH1A1, MAP6D1, THOC2, CLEC1A, NR3C2, ADIRF, EP400, RESF1, ANLN, EGFL7, COL7A1, ERG, APLN, ESM1, RHPN1, FTL, RAB15, PLCG1, NBAS, RPSA, SLC12A7, TMEM273, CCNJL, MALL, NRCAM, ZNF257, PARP4, ARL9, MPDZ, DSP, CILP2, BCLAF1, SYNM, TRNP1, TIMM9, RASGRF2, ZNF586, COMMD6, KMT2B, KAT6A, UGGT1, TSPAN7, RPS2, ACOXL, RPL13A, SYNE3, BAZ1A

Column: 41598_2025_18678_MOESM6_ESM.xlsx-Main_3B-_set_analysis-Unnamed_0
Genes (248): ZNF431, CRLF1, AKR1C2, FHOD3, ANKRD36B, AFAP1L1, LRRC34, LENG8, PODN, EMP2, FRAT1, LONRF3, SCN3B, GARIN1A, OXTR, AKR1C1, SMAD1, TLE6, ZNF75D, GPAT3, HOXA1, LDB2, SH3TC2, NEXN, PLCB4, ANKRD36C, NYAP1, CCL23, FCRLB, RPP25, FBXO43, FAP, LMTK3, IL33, NPIPB5, GIGYF1, GSTT2, FOXD2, SPACDR, AGAP9, CES1, HID1, PERM1, TUFT1, ISLR, WDR27, C15orf62, ANKRD10, PAX9, SCAMP5, MYO5B, DCLK2, ADAM19, CLCF1, CEACAM21, TM4SF18, RALGDS, TIFA, THBD, MITF, INCA1, SPI1, ZHX1-C8orf76, FSD2, DND1, ARHGAP33, CELSR2, SLC7A7, ZNF519, SNX22, EBLN2, MT1M, CNN2, TSPAN18, RYR3, IHO1, TRPV1, PRKCE, RSRP1, DNAH17, PGF, EPHX4, GAB1, GABRE, L3MBTL1, CHRNA10, ARHGAP24, RBM47, SPDYE1, AGAP2, PCDH19, MEI1, GABBR1, FGF13, COLEC12, ZGLP1, KDR, CD40, GLI2, CXCL5, KCNMB3, AS3MT, ALPL, ARSI, MAPK8IP3, GPR162, LCAT, EPOR, SLC26A6, MINAR1, TXNRD1, KCNF1, CHRNE, NUTM2G, DGKI, SPTA1, UCP2, MPP3, ZNF300, CCBE1, KIRREL3, BCL6B, NFKBID, DNAJC22, GSDMB, USP31, SOCS1, TMEM38A, NPIPB13, NPIPB11, ZYX, ITPRID2, INKA2, KCNMB4, CLDN11, GRK5, SYTL3, ABCC5, BAHCC1, BMP2, LXN, CREB5, HOXA4, CSMD2, RHPN1, STAC3, CLCA2, BMF, CTRL, RBP5, LY6K, VGLL4, NNMT, PSD4, CFAP44, NPIPB4, FBN2, AOC2, PTPRN2, AMDHD2, MYLK, NEURL1B, UCN2, CXCL16, IGSF3, ZNF736, SCARB1, TMEM37, BRICD5, RFFL, MYO5C, SPATA31H1, PRR22, MGST2, CASP4, GABBR2, ABCG1, RFX2, ANKRD33, CCN5, GNG12, MYO7B, TSSK4, PLXNC1, RALGAPA2, GPC5, QRICH2, FAM78A, MYLIP, MLANA, NRIP2, PRRT2, GPR173, SPTB, MAOA, MAF, PIK3C2B, C3orf70, MYOZ3, TTC7A, MXD1, RASSF2, AGAP6, DZIP1L, C11orf87, EIF2B2, ACP5, LHX6, LMO2, GLIPR2, HCN3, WFS1, PRR15, COL1A2, ZXDB, LAT, GVQW3, CRACR2B, NPIPB3, GOLGA8H, ITGA9, JPH1, TBX18, FGFR4, PIF1, CD163, ADAMTS9, ARL11, TMEM200B, ATG16L2, C6orf141, RASGRP3, ELMO3, PRR5L, CHRNA1, NOSTRIN, CADM1, AGAP4, ANKRD36, GOLGA8B, TCIM, CHRM2, NEK10, GDPD3, CETP, ARHGAP28, TRPA1, ARRDC2

Column: 41598_2025_18678_MOESM6_ESM.xlsx-Main_3B-_set_analysis-Unnamed_1
Genes (156): STK38L, PTHLH, CAPN3, ECI2, PAQR5, ADM5, HRNR, NPIPA1, NBPF26, SNCB, NPW, AGBL3, RNF125, SLC7A14, NPIPA3, TXNRD2, PRSS12, FAM156A, CREG2, FIGNL2, CFP, APOL3, CHST1, CCDC57, BMP8A, CD200, SEMA4C, DNASE1L1, STARD9, CXCR4, ZNF224, CFB, LYN, COL7A1, ZNF844, NBPF19, PBX4, ZNF418, TTC39A, CRMP1, FAM184B, DPT, APLN, IL34, FREM1, LRRC37A3, MYO7A, CNTN3, TLCD2, FN1, OSBP2, DOCK5, DCUN1D2, DIO2, SYNGAP1, SGIP1, MOK, COL5A3, TMEM273, DOCK2, RGS4, SPECC1, CCDC78, TNFSF10, SCUBE2, NPIPA7, NPR3, RPS10, SCNN1D, ATP2B1, ITGBL1, DAPK2, TPK1, NBPF8, POTEM, MYCN, ISG20, SDSL, NTF3, KLHDC8B, ADAMTS4, TENM2, DSP, C3, SEC31B, LTB4R, GSDMC, CPZ, IGSF22, ADAP1, ADD2, RNF144A, SLC25A45, MDM4, FLRT1, TCAF2, NEK6, NPIPA9, ABCA1, CAVIN4, NXPH3, NBPF9, HS3ST1, FERMT1, GDNF, LAMP3, GLIPR1, GOLGA6L9, ANK3, MT1A, DGAT2, GOLGA8A, TMEM140, N4BP2L1, TUBB3, KIAA0040, NOG, VASH1, PPP1R3B, PENK, SGMS2, ABCA8, MYZAP, PRPF40B, NPIPA5, DUOX1, SOX18, CSGALNACT1, FNDC1, RFX8, AKAP13, PGAM2, DUSP8, NPFF, CRISPLD2, N4BP3, ARHGAP27, CPAMD8, LRRC15, MSS51, GJA4, RPL39, FAM156B, F2RL2, EGR1, CA5B, MRC2, WSCD1, ZNF493, ITGA1, COL6A3, AMY2B, GCHFR, FAM227A, PDE2A, CISD1

Column: 41598_2025_18678_MOESM6_ESM.xlsx-Main_3B-_set_analysis-Unnamed_2
Genes (463): AMT, LOX, SEC61G, BRI3BP, BCLAF3, PCNX2, MT1E, MYOF, SERTAD4, TUBB2B, SPTBN1, EHBP1, EDA, CTAGE4, BYSL, TUBB, SKA2, BORCS8, SPATA33, HSPB1, NIPAL3, ZNF717, EMP1, TPRKB, NBPF10, RSPH9, RFWD3, SNRPE, FAAP24, CHD2, DYNC1H1, CCDC167, SYT17, PAQR4, GIPC3, MYCBP2, GPR39, CKLF, ENPP2, GADD45A, PRKAA2, CFHR1, ZNF718, MRM1, LAMA4, PPT1, G0S2, APBB3, SSBP1, IGFBP6, SNRPA, ZNF239, UQCC5, CBS, UFD1, TEAD2, PMM2, P2RY11, RGL4, CCDC32, MACROD1, CCND2, ANGPT2, EMG1, MYL6, IFI30, TPM3, SLIRP, APLNR, RIOX1, PPIF, TXNDC17, NFAT5, CD68, HIF1A, CYFIP2, PIP5KL1, TMEM47, FMNL1, SEMA3C, ZNF578, AGPS, ANKRD28, COL5A2, GGCT, CTXN1, NFASC, APEX2, ZNF69, EDDM13, H6PD, XAF1, CHST2, LAMB1, CENPL, ZNF577, PARP2, H4C8, MST1, RGS3, MPP4, CCM2L, SLC25A53, GMPPB, TAGLN2, ESYT2, HYCC1, WFDC3, COMMD9, TTLL5, PGP, NID1, SLC39A8, CSF1R, ADAMTS12, CABYR, EGFLAM, SRGAP1, CLDN15, ABHD3, TOMM40L, CHEK1, GPER1, LAMC1, FUZ, SHMT1, PIK3R3, MRPL52, MGAT5B, MAMSTR, DNAAF4, BLTP1, SRSF1, HIVEP2, NOXO1, GFPT2, TRIM35, EPSTI1, ATOSB, FBLL1, AEBP1, COL23A1, LRRC20, SIX4, RAPGEF5, MRPL35, NBR1, RGMB, POLR2D, CBX3, SLIT2, EYA3, ZNF467, MRAP2, EFCAB11, LGSN, COQ8A, PSMB3, ERFE, LSM5, ZNF397, MAGOHB, PDE4DIP, IFT140, PPIL1, SLC25A21, TUT7, SVIL, CDK19, NBPF14, TANC2, COL16A1, VSIR, TBX3, TOMM6, APOO, FGFR1, IFT25, CHAC2, ENTPD1, FHOD1, KREMEN2, FZD3, CNTNAP1, RRP12, NHERF2, NUTF2, ENO3, COX20, EFR3B, TUBA1C, SLC25A10, GOT2, PRDX1, EMILIN3, ZNF273, CORO2A, THBS1, HSPE1, FAM110A, GDAP1, HRCT1, LAMB2, PDCL3, ZNF404, ZNF517, SRRD, TAOK3, ZNF454, RBIS, C1QTNF2, FBLN5, PCOLCE2, ITPR3, ZNF93, H2AC8, HERC3, CISH, ZNF154, NDUFAB1, BKGD, ZNF726, PRPS1, PLVAP, ARSD, SETX, ZNF251, IGFBP2, DST, THBS3, TUBA1A, ANO2, ALKBH8, ZNF516, CCDC146, ZBTB41, TGFA, CXCL12, DNHD1, PYGB, SERPINB7, DDX60, SLC5A3, RAB11FIP2, SYT15, B4GALNT1, RAD51C, COL4A6, NAP1L5, TEX30, ASB1, GEMIN7, FMO5, ZNF85, NAP1L4, MYSM1, POR, SNRPA1, UBR2, PHACTR3, ATP2B4, LRRC75B, MRPS7, IFT172, RSPH3, APPL2, DCLRE1B, INSR, VPS13C, NBPF12, PYGL, HAUS1, EGR3, ASPH, ZNF165, GRIN3B, GRWD1, ATRX, PTGER3, UQCR10, RAD50, SLC25A44, CBLN2, NRP1, ACE, NUDT14, FAM241B, ACOT11, ACRBP, CTSH, PCED1B, ZNF92, NDUFB3, DERL3, DNAH10, PARP9, SPACA6, SLX1A, CFAP119, GPRIN1, SAAL1, DOCK8, IQGAP1, GNAZ, SH3YL1, RAI2, FBXO48, TUBB4B, TIPIN, BATF3, GUSB, RICTOR, ZFP37, IRAK3, FOXL1, CS, NBPF11, ZNF439, RPA3, RABL2A, DDA1, POLD1, CCDC34, UROD, KCNAB3, SNRPC, ZBTB20, NOTCH2NLB, PTPN22, COQ2, ZNF738, HOXA2, CELF2, H2AC20, CFH, NT5E, NCAM1, UCHL3, HHIPL1, SYNE1, PLEKHG4, RAP1GAP2, FKBP9, SLC2A3, IZUMO4, PATJ, GSTP1, HAT1, EPHB1, TUBG1, PRKCA, PER1, EPG5, ZNF100, ACAD11, PSMB2, XYLT1, ZNF568, DUSP5, TAGLN, GSTCD, TUBA1B, ARHGAP19, ADAMTSL1, SLC3A2, TIGD1, PTGR2, SLC37A2, YIPF5, TCF15, FZD7, CAMKK1, ADAM23, ZC3H13, SLC25A27, SLC1A5, MAP2K6, IKBIP, APLF, LAMA3, PAM, SEMA3B, HASPIN, EGFR, SNRNP25, SLC24A1, ZNF449, MPP2, GYS2, LYPD6, NBPF20, ZSCAN23, CIART, SLC47A1, NUP93, NOTCH2NLR, ACD, CSE1L, RNF152, ZSCAN30, MICB, LOC102724560, EPRS1, SNRPD3, HMGN1, NUMA1, ZNF287, TMEM67, MMP25, TIMM8B, TUBB2A, ITGB4, MREG, COL9A2, HCFC1, LRP8, LY75, ANKRD24, SIM2, ELL3, SYT15B, COX7B, RTL9, CSF1, MIX23, BCL2, NOL6, TMEM255B, FKBP1A, SMIM14, PRPS2, EML5, CMTM4, TOMM22, MYO15B, TUBB6, SBF2, MYCBP, GPR155, IKBKE, MELTF, PDZK1, FYCO1, ANXA2R, RAB8A, SCLY, SNRNP70, SPICE1, CPEB2, PET100, PPP1R9A, GSAP, GAL, TTYH3, LARS1, TMEM177, BHLHE41, ARC, WDR35, HTR7, FJX1, ADCY7, REL

Column: 41598_2025_18678_MOESM6_ESM.xlsx-Main_3B-_set_analysis-Unnamed_3
Genes (77): ZNF620, ABCA4, TMEFF1, SAMD15, SOD2, CEL, FGF7, GIMAP8, NMNAT2, JCAD, COL1A1, HTR2B, PARP12, SPDYE6, SPINK5, EVI2A, SBSN, CCDC88C, CASTOR1, FST, RND3, GALNT18, RUNDC3B, RHOF, PTX3, CEMIP, SYCP2, TESK2, CLMP, PIK3AP1, ITGA8, COMP, FCRLA, IRX1, S100A3, C1QL1, SORCS2, CXCL11, IMPA2, SPDYE2B, TRPC3, CLU, PLXDC2, ACKR1, TNC, THSD7A, APOB, BDNF, SCN2A, FSTL3, PPP1R16B, RNF128, CACNA1G, DDIT4L, HS6ST2, KRT17, NEGR1, LSMEM1, KRTAP2-3, SHC4, FBXO32, PROX1, SCGB2B2, RIMBP3, CTDSPL, INKA1, PMCH, KLF17, C10orf90, RAET1E, SEMA3F, MIPOL1, C1GALT1C1L, NPAS1, CCN4, FAM124B, TGFB3

Column: 41598_2025_18678_MOESM6_ESM.xlsx-Main_3B-_set_analysis-Unnamed_4
Genes (872): ALDH3B1, AOX1, ROR2, TOX, PSMB9, MTMR10, CDH6, C1orf226, GPRIN3, CMKLR1, KCNN3, BHLHE40, ZIC1, CCDC81, RHD, ESM1, FOXP2, GAS7, APBB1IP, NR4A1, CYGB, TENM4, IL1R1, PTPRB, EREG, PRKACB, SNAI1, PTPRU, FOXL2NB, EPDR1, SPEG, NAALAD2, CRYAB, IL16, NFKBIE, UGCG, SLC15A3, CYP2S1, ANOS1, WDR62, WNT5B, PDE3A, FLT1, NTN4, PRR16, BDKRB1, IKZF2, AHR, GRIA3, GNGT2, KRT18, C1R, LYL1, GPR37, XDH, SEMA3D, PDGFA, CORO6, NF2, KCNK2, SYCP3, ZBTB16, CYP7B1, INSYN2B, TBX15, CD9, TYMP, TRIM61, SHISA2, EXOC3L2, CLHC1, PARD6A, MARCHF4, NEDD4L, VCAM1, BEAN1, IL3RA, TMEM119, FZD4, CACNA2D4, DSC3, PCDH7, NTNG2, NHS, SKIL, CNR1, RAC2, ALX1, ENG, FBLN7, ADAMTS14, ARHGDIB, ODAD2, SULT1E1, SERPING1, RENBP, SH2D2A, TEAD3, ADRA2A, ADGRG1, COBLL1, GBX2, SUSD2, VSTM4, SELP, TMC8, DUSP10, TMEM178A, FBXL8, ID4, IL6, DLX1, PLOD2, RGS2, HLA-B, PDLIM7, HHIP, DEPP1, SCARF2, TBX2, MAPRE2, SLC9A9, CFAP251, TNS2, MYL12B, HSD17B2, ROBO4, POLR3G, ANKRD18A, PLPP7, TWIST1, TNIK, SGK1, HTR1B, TSHZ2, FOXQ1, HEY2, SHOX2, MB21D2, NEO1, TCF19, KIF27, ELAPOR1, EVA1C, DLL4, CDK15, PREX2, ZNF688, C12orf75, FNDC3B, TJP2, FOXC2, TGM2, FGD4, CLCN4, EXOC6, C8orf88, SLC11A1, RAB3IP, ZNF366, IRX3, DYNC1I1, MLIP, SH2B2, CCDC74B, KCTD16, SPATS2, SDK1, NBL1, KRTAP1-5, ITPR2, TWIST2, VLDLR, PLXNA4, BMP4, LRATD2, DDR2, CACNA1C, LAYN, CHRD, DMD, SALL1, PARP6, BMP6, PAX8, IRX2, IGFBP7, CD274, PPARA, PDGFRB, PALD1, DPF3, TXNDC5, GATA6, LIMCH1, CLXN, FAM171A1, LPAR1, GRTP1, IRS2, TFAP2C, PCDHGB2, BAALC, ADRB1, RNF144B, ZNF575, INSYN1, GYG2, GPR160, NLGN1, LGALS3BP, F2R, DMPK, MARVELD2, SYCE1, MMP3, PDE1C, SMOC1, HOXC11, LRRC17, CCN3, BEST1, C10orf105, ABTB2, PLS1, PAX3, FMOD, EEIG1, SERPINE1, LRRC73, ARHGAP25, PDGFRA, RND1, SELE, HES7, ITM2A, HBEGF, PDK4, SLC30A3, SFXN2, CD82, GPR4, PVR, ELFN1, SEMA6A, PPP1R3G, SNAI2, WDFY4, ZNF804A, KIT, PROCA1, CD69, TTLL3, NID2, CHST7, FIBIN, HS3ST3B1, NPR1, CRIM1, SKAP1, ZNF175, SEMA4A, PLEKHH3, CORO2B, WDR45, PLAC8, STX1B, DYNLT5, PTPRE, CEP19, SIX1, SULT1A1, CLDN14, C1S, IL1A, ID1, LRP1, PPP1R13L, ELN, ARFGEF3, HEYL, GSE1, TMEM26, RGN, PTGS2, CPA3, GREM2, BOC, RAB3C, DHH, SOCS2, SORBS2, DNAH1, GYPE, UNC5B, CCN2, CEBPD, CXCL8, ESPNL, CALHM2, ZNF491, KRABD1, SORT1, CPA4, RNF121, ANXA3, MAN1C1, CYP19A1, CRISPLD1, KCNS3, GPR137C, TMEM86B, ABCA7, MFAP4, CDC14B, IRAG1, PIR, PDLIM3, UNC5A, MEDAG, ARHGEF25, PCDH12, EBF1, TPM1, ATP8A2, PAWR, FBXL13, BTG1, KCNJ5, IRS1, CPS1, C1orf21, AK8, EHD4, B3GNT9, BMERB1, RTKN2, AJUBA, ADAMTS13, IL4I1, C20orf204, LNX1, CDNF, KIAA1614, EPB41L3, TOM1L1, CTAG2, IL7, PPP1R3F, NBPF3, BHMT2, PEAR1, RAD9B, CPED1, TNFRSF11B, SLC35F2, DENND2C, FOXF2, RSPO3, KLHDC9, PLPP4, ALX3, DRC1, CCDC13, GPR146, SOX4, CSAD, HEY1, PITX2, OVGP1, PAG1, KCNE4, TRPV3, RHOB, PAN2, LYPD1, SERPIND1, CREBRF, ZNF219, FAXDC2, KRT34, SATB2, LIPG, PIGZ, SH3BGRL2, NR3C2, FHL2, CHST15, XG, ACSL5, ZNF423, TP53I11, FBLN1, FMN2, PCDHGB1, GAS1, LRRC2, PLSCR4, HMGA2, GLCE, TSNAXIP1, ITGB3, PRDM8, EEF1A2, TNFSF18, NRXN3, CAMK2B, EMX2, GRB14, AP1S3, ZNF655, ST6GALNAC6, ABCA6, NIPAL1, HOXC4, ALDH1A1, ACACB, PKD1, TLL1, IL18, CCDC136, APOL4, PDZRN3, ZNF697, ANKRD50, EML6, NFE2L3, PRRX2, CARD16, CBX7, RGS7, RNF182, EPHB2, MXI1, ORAI3, HR, SERPINB9, SINHCAF, MTCL3, DHX58, PINLYP, SOBP, ADTRP, DAAM2, TMEM108, ZNF214, ARNT2, SPOCD1, ABCA9, KANK2, SMIM3, CLIC2, OCIAD2, GNA14, EN1, PLEKHG1, CYS1, IPPK, KIFC2, GRIA1, IGF2BP3, PTPRF, DIRAS1, KRT80, BCL2L11, HSPA12A, IL36R, OTOGL, PTGES, EXT1, DAW1, CFAP69, PRSS23, ITGA10, ZNF385D, GLT8D2, TUBGCP6, PELI1, NKX6-1, GNG2, FNDC10, ART4, CARD9, AHRR, KRT19, PPP2R2C, PSTPIP2, STC1, SLC44A5, PDGFB, MX2, CAPS, MXRA8, PAMR1, P2RY2, OSBPL5, ZNF296, OBSL1, C2orf81, LOC102724428, RUNX2, CSRP1, GYPC, MYLK4, HLX, C10orf143, GRAMD1B, PTGFRN, DMKN, IGIP, USP18, ADAMTS5, TMEM88, LYVE1, EHD3, AURKC, AXIN2, TNFRSF4, SMURF2, SFRP2, THEMIS2, ZMYND10, BCL2A1, SVEP1, CCDC102B, RRAGD, JPT1, WDR81, ARHGEF5, CYP26B1, PLA2G4A, TMEM217, ANKRD1, CPM, KIF17, KRT7, EDNRA, TMEM63A, ARHGEF4, TEX15, A1BG, APCDD1L, HOXC6, ABTB1, SULT1B1, CADM3, SV2A, AZIN2, TMEM229B, CLDN5, ALOX5AP, CTSK, HIVEP1, PTGFR, BAIAP2L2, STON2, MFSD6, SCN9A, RADIL, TMEM132B, ACSS3, ANK1, PDLIM5, CARD11, ESYT3, SH3PXD2A, NMT2, CDKN1C, SLC6A9, CLEC11A, ANGPTL4, TGFBR3L, STEAP2, CHPF, ADAM33, HECW2, SPAAR, SLIT3, BPGM, ABCC3, APOL6, MARCHF10, DDX3Y, CENPV, RGS11, KBTBD8, PID1, PROCR, DUSP23, ATP1B1, VAV3, TNFSF15, MISP3, KCNJ15, LYPD5, ENC1, CABLES1, SYNPO2, TUBA8, LYPD6B, SERP2, LENG9, HRH1, ZNF185, CSTA, EMB, ARHGDIG, HSH2D, ANKRD18B, FAM167A, CYP1B1, KCNS2, RAB42, PCSK1, P3H2, TIMP1, ITPKB, LYPD3, DRC10, ASS1, EFS, ACAP3, SETBP1, CRYGS, EFEMP1, HOXC5, NAP1L2, BICC1, PPFIBP2, DKK1, OAS1, GPRC5A, WNT5A, ATP10A, HOXB3, TRIB2, YPEL1, ZNF365, IL33R, PLPP3, PNMA2, PCDHGA6, COL6A1, MGARP, BDKRB2, NOTCH3, EDNRB, SAMSN1, PLEKHA6, ATF7IP2, F2RL3, PRDM1, DENND2D, GDF6, CXXC5, NOL4L, RASSF4, CEND1, IFFO2, SYNPO, ATP6V1B1, EFHD1, ITGB8, ALPK2, DOK6, BRSK1, FTH1, SUSD5, NRCAM, NR2F2, SGCA, APCDD1, MYEOV, MME, STYK1, INHBA, ADM, IFI27, RGCC, AFAP1L2, LNX2, ADAMTSL5, FCMR, NOCT, SLC29A1, TGFB2, HDAC5, ZCCHC24, KIF19, GREM1, HTR1D, ADAMTS2, UBALD2, MKX, DPP4, SIK1, RUNX3, LRRC46, LPIN3, C1QTNF1, ANKRD2, BMPER, HOXC8, PTGIR, CLDN1, HOXA3, EEPD1, FBLN2, MEST, DMRTA1, SLC16A6, SLC7A2, FAM167B, PTPRM, SEMA6D, C1RL, PRKG1, CLEC12A, ADGRB2, CDH2, ICAM1, AFF3, JPH2, KLHL13, MLPH, TBX19, LAMA2, TCP11L2, SPIRE2, LMO7, TNFSF4, IQGAP2, MAB21L1, KSR1, IER3, CORO7, CCNA1, PPP1R14C, RGL3, CLIC3, HAS3, ETNK2, CCDC68, NRL, GCNA, GPIHBP1, UNC13D, CCDC85A, ABL2, ISOC1, F2RL1, RARB, SPOCK1, SRGN, TMEM154, ANKRD29, SLC14A1, SLC44A3, SLC22A23, JAG1, GRIK2, ELFN2, MYLK2, KLRG1, ADAMTSL4, HTRA3, SESN3, GALNT15, PCDHB6, TINAGL1, EDN1, ST3GAL5, B3GALT2, NEDD9, CREB3L1, FAM110B, AMPD3, RHCE, NUPR1, DCHS2, GCK, YPEL3, KAZALD1, ABI3, AKR7A3, MLLT11, MICAL2, IRX5, MPZL2, CD34, MCTP1, GRAMD2B, COL6A2, TLR4, ANKDD1A, HORMAD1, GLIS1, RAET1G, ADGRG6, AK5, GULP1, C21orf58, SNTB1, HSD11B1L, MEIS3, PCSK9, C3orf52, SERPINF1, TM6SF1, EIF1AY, KSR2, PCSK6, MOV10L1, S100A1, CCIN, TRAF1, PTGER4, WNT9A, CLEC2B, BGN, NRK, FOXD1, SHISA3, IFIT3, COL25A1, SLC1A3, ZFY, MYO16, HSPB2, PKP2, NR4A3, CNNM1, TM6SF2, PDE10A, FILIP1L, CNTN1, DCAF12L1, FBLIM1, FRMD5, PPM1H, HSPB8, GCKR, CCL2, MTARC1, FAM89A, CD36, EDIL3, PRR5, ARHGAP6, EMILIN2, RAB3IL1, ZNF704, TXLNB, PAPSS2, NRROS, PPFIA2, PRICKLE1, NRG1, IGFBP1, POPDC3, RGS5, STON1, TRMT9B, PCDHB16, CCDC190, CKB, PTPN1, TMTC1, ZNF280B, DCN, CYP39A1, CDC42EP5
